Paper: PMC6802623
Source: Rummagene, which extracts columns of genes from supplementary tables. Genes are given as human symbols even where the study used another organism, and not in the table's order.

Column: 41368_2019_61_MOESM4_ESM.xlsx-basal_stem_cells-Human_Epidermis_DLL_cells_Tan_et_al_and_Jensen_Watt_Watt_group
Caption: Genes associated with human and mouse squamous stem cells and/or basal cells
Genes (748): MTHFD2, BET1, PTS, UPF3A, CEBPG, ARHGEF10, SMAD4, FGFBP1, IL7R, SHPRH, SC5D, PAWR, UCHL5, TJP1, RNF19A, C2CD5, FH, CARMIL1, TMX1, STK26, DNAJA2, TRIM22, CYBRD1, CNIH1, VPS54, CPNE3, TMEM43, PIGF, TRIM33, RBM25, NT5DC1, CHMP2B, RAB23, ARID5B, SLC25A15, DDX60, PRKAA1, CNBP, JMJD1C, SMS, CUL4B, RND3, SERINC1, ACTB, GNA13, SCHIP1, POLR1F, SRRM1, TRRAP, ANAPC1, GTF3A, MIPEP, TIPRL, GCA, TRAPPC8, PAIP2, CBLL1, CDK6, RIT1, TMEM64, KCTD3, MAT2B, TUT4, F2RL1, TMEM14C, TRIT1, ANXA2, IL18, PLS1, MELK, HPRT1, PGM3, TCEA1, FAM3C, MAP2K1, SLC37A3, COBLL1, TLK2, SMARCA1, DCBLD2, TWSG1, H2AZ1, CMTR2, LRRC57, SLC6A15, EBAG9, LTN1, PABIR2, PRPSAP2, TMCC1, NEK3, USP33, LAMP2, TACC1, SLC39A14, THAP10, RFC5, NHS, SNX7, ISOC1, ARHGEF3, CENPE, TMED7, STAM, KLF4, CCDC91, SDHB, WSB2, SNAP23, BTBD7, ANXA7, CNOT1, APIP, ARFGEF1, IDE, XPO4, SMC3, CRIPT, BIRC2, TM2D2, LRRC49, SMC2, VEZT, STEAP1, RGS2, NAP1L1, FOXN2, CYFIP1, PCLAF, GTF2B, SBDS, RAP2A, LARP7, DAAM1, MRPL47, PAPSS1, BCL2L13, RTCA, UBE2N, HDDC2, PUS3, IFI16, OSER1, RRAS2, CRY1, MORF4L2, ZUP1, ATP11B, PHF14, PPWD1, PPP2R3A, ACTR2, ZCCHC9, KIF23, PKP2, NOC3L, PIGK, MGST1, PGBD1, SETD2, SDHAF3, SLC30A1, COQ10B, HMGB2, EBPL, TUBA1C, RCN2, BASP1, FRMD6, TRIM24, HPS5, PHC3, HERC4, TENT2, DR1, UBA5, ARPC3, TBC1D7, MAP3K20, TM9SF1, PTPN11, ELOVL6, PTBP3, SEC61G, CA2, ALKBH1, STK3, CSRNP2, MAPKAPK5, TCF12, SNX24, SPTLC3, FAM120A, TXNRD1, BAG5, RAD23B, CDK2, UBE2V2, ZNF197, KCNK1, ACBD3, ERRFI1, PTP4A1, BECN1, EDNRA, RNF14, RAB5A, WDR41, KATNA1, CFAP36, TLK1, KCTD9, ZYG11B, TCEAL9, NDUFB1, MLLT10, BMI1, MRPL42, TMEM154, TMEM237, DNAJB11, TMEM171, TBC1D9, IVNS1ABP, PLS3, AP3M1, DNAAF5, ARMCX1, PHF3, RC3H2, AKTIP, ETFDH, TNPO1, CEP55, STAU2, HNRNPK, RIOK2, WNT5A, SLC35A5, SDCBP, TIA1, IFNGR1, NSF, UBE4A, GMFB, PTK2, SUCLA2, ARIH1, EHD4, UFM1, MTO1, CCDC6, OPTN, NFE2L2, KCTD6, PRKAR1A, SGK1, HLTF, NUDT9, CCDC50, WDR37, ALS2, F3, NUP205, HELLS, HERPUD1, RIDA, DDX47, RAP2C, MAP1LC3B, DHX29, PGBD3, CHPT1, DUSP14, NDUFB5, RPS3A, CDK7, ATP2A2, OAT, LRRFIP2, SLC71A2, ITGAV, UHRF1, VPS37A, LPXN, HNRNPLL, LIPG, PTPDC1, FBXO22, TIAL1, ZNF25, PHLDA1, HMGN1, SRPX, SNRNP27, APPL2, CBR4, SAR1B, FNDC3A, HIBADH, CGGBP1, HERC5, CHMP5, LGTN, PTTG1IP, SRP19, CPNE8, DDX21, RNF114, IFNK, POLR2B, SNIP1, FASTKD3, RHEB, BUB3, MOB3B, CEBPZ, YTHDC1, SEPHS1, DPY19L1, CDS2, CD46, SECISBP2, LDHB, DUT, RIOK3, ANKRD36B, CCDC18, ARFIP1, LRIG1, GBP1, MITD1, MOB4, MAP4, YAP1, OTUD1, TANC1, KDM6A, NIPBL, APAF1, SNAI2, RNF145, MTREX, CRLS1, MAPK9, SCYL2, LIMA1, SLC35B3, CREB3L2, TTK, MKRN2, ANAPC10, STAG2, TMEM87A, ASCC3, MED23, SLC9D1, GOLGA5, LRATD2, WDR33, OPA1, PHKA2, PPP2CB, CNIH4, CLEC2D, CAV2, MPC1, CDK14, CHIC2, SKP2, ZFC3H1, RAB38, ATP5F1C, NR2F2, PLEKHA1, TGFBI, TM2D1, STAU1, SERPINB2, PPP4R4, SPATA18, TMEM131, ZMYM2, IARS2, MIX23, FUBP3, MRPS22, ANGEL2, MINPP1, TOM1L1, DSE, FBXO11, NUDT21, EXT1, DESI2, CENPQ, SCAF4, PHF2, FOXQ1, SOCS2, NME7, PIGW, KIFBP, BCCIP, MIB1, SRSF4, LIMS1, CRLF3, ELF1, UBLCP1, NOL11, ZNF217, PTMA, CDH1, PAQR3, DIP2B, DSP, BTF3, DOCK7, TRIM68, BCAT1, TRIP13, GPR180, PTPN2, UPF2, TMED5, ZFP90, AKIRIN2, PAN3, SNX4, PHF20L1, ASXL1, NCK2, KRIT1, NBN, HAS3, GOLPH3, SRSF9, RAB8B, EED, RAD51C, TP63, ADO, EHBP1, ZNF277, NFE2L3, NUP160, LPP, DUSP11, GJA1, SAMD5, PSMC6, FAM174A, GGH, HAUS1, NUP107, SRSF3, RBM7, BAZ1A, SLC31A2, GPATCH2, PRMT3, COL4A1, YARS2, MAD2L1BP, PLOD2, SUN1, LARP1B, GCLM, P4HA1, MAP7, NUMB, ECD, MFSD8, FOXN3, GPN1, CCDC77, EIF3M, DCK, NBPF10, KLHL7, PSMD10, TANK, SKAP2, SEC24B, DPH5, BNC1, PTPN12, SAT1, DENND6A, CDR2, TGIF1, SCPEP1, ACVR1, FLII, DLD, MRPL35, NOAZFP, NUP153, GOLGA4, UBXN4, FNBP1L, CUL2, ARL6IP1, FRMD4A, DCAF12, ZMYM6, TMEM41B, EIF5A2, TOR1AIP1, CAPZA2, CCDC117, RHOB, FUT8, CCDC28A, TMEM59, CBL, TIPARP, DOCK1, CYB5R4, RPS25, CCNG2, MED7, ATP23, FRYL, SMARCAD1, FAS, ALDH1A3, WASHC3, IAH1, VEGFC, PRC1, DPM1, PIGP, TXNDC12, DCTN6, OSTM1, ACAP2, CCDC34, PPA2, PDS5A, TMEM42, MDH1, SMG1, ELL2, ANTXR1, CMTM6, GFPT1, ITGB1, SLC12A2, DEK, CENPA, IMMP2L, ANO6, BTF3L4, LEF1, GFM1, HIGD1A, RALGAPA1, MCOLN2, ARMCX2, UBR5, MTM1, TGDS, CD47, CD9, BMS1, SHOC2, MED30, GNG10, LYPLAL1, HACD3, SAP30, EFEMP1, MCF2, ZDHHC17, ATG5, GNA12, SOAT1, YWHAH, CCNL1, MTX2, ACOX1, IQCK, RYK, DLL1, CCDC90B, SLC35B2, ATPSCKMT, PCGF6, TFDP1, OIP5, FOS, DTWD1, NRCAM, PPP2R5E, NCK1, COL4A5, CAV1, BCL2L2, SLC4A7, TVP23B, RDH14, CDS1, HACD2, UGDH, PTPRK, DOP1A, CBFB, ISCA1, STRN3, CHD1, NRP1, RRP15, ZBTB44, LRRC1, ENOX2, VBP1, PPP3CC, B2M, ACSL4, CREG1, ITFG1, RCBTB1, ASAP2, STAMBP, MTMR9, CCNYL1, MXD1, GOLGA7, CAT, ZZZ3, ZNF721, MCM10, SQLE, GOLGA8B, ATP5PD, MUL1, TAF2, SCD5, LAMA3, PNMA1, DMTF1, CNN3, MRPS31, SPC25, PNLIPRP3, SACK1D, E2F7, SOX7, PLAU, FEZ2, INSIG2, RRP1B, UBE2K, SS18L2, CMC1, VPS4B, SH3D19, SUPT7L, BNIP3, MMD, KIF11, MRS2, PCMT1, PALS1, SRBD1, LRIG3, NDFIP2, PIGA, RPS6KC1, KCTD18, SP3, BRD7, PRPF38A, XPR1, PEX13, TMEM123, CLK1, UGP2, BTG3, TBK1, KBTBD2, CDC26, NUCB2, PDPK1, FBXO30, ZDHHC13, ELK3, CENPK, ANKRD12, TMED2, PPIL3, BBS4, RAD1, EWSR1, PIGB, ARPC5L, CALD1, WDR75, COQ2, SEC24D, CTNNAL1, PHACTR2, SPAST, TSPAN13, POLR1D, IARS1, MAD2L1, AFAP1L2, CDC40, MTERF3, SNRK, SUPV3L1, PPP2R3C, PSMG2, DHX16, GPBP1, ADD3, SDF2, UBA6, RAD51AP1, PJA2, DERA, RP9, TFB2M, ZMYND8, YIPF4, ASAP1, MLLT11, CLINT1, RPS20, PALLD, CLIC4, DYNC2LI1, RPL27A, OCIAD2, CKAP2, KDM3B, ZMPSTE24, CSPG4, KCNJ15, UBE2A, NSUN2, ARL2BP, RAB21, RTTN, ADGRG6

Column: 41368_2019_61_MOESM4_ESM.xlsx-basal_stem_cells-Human_Epidermis_Kocer_et_al_Matic_group
Caption: Genes associated with human and mouse squamous stem cells and/or basal cells
Genes (179): HES2, BPNT1, EDDM3A, SHANK2, RPE65, HIF1AN, ATRX, BAD, DTX2, NPAS3, LHX2, KRT20, TMC7, MYL2, FBXO40, CCR3, U2AF2, TSHR, GLRX, PCSK2, INHBA, CPN2, FBXW10B, DGKI, UGT8, MSR1, SNCG, PDLIM7, ASB4, ATP6V1B1, SYCP1, OMD, KLHL1, CD36, GYPA, LRRC23, KLRC2, ZNF771, UBE2O, AKT2, OPRM1, SCARB1, FNTB, IGK, CELSR3, TUT4, MAU2, HOXB1, ALKBH4, HUWE1, P2RX1, TTPA, ITGB1, VCAN, KCNJ12, ARSJ, CCDC28B, CXCR6, CHI3L1, IFNA6, PBRM1, PIK3R3, SPRED2, SCGB1D1, PTPRCAP, HRC, SH3GL3, KCNJ8, PNLIPRP2, ZNF550, TMPRSS2, ANO3, PRKAR2B, WIF1, CADM4, MAGEA11, GTPBP10, CGA, TRHDE, CORO2B, GRK4, GRM8, KCNK3, CHRM2, TAPT1, RAMP3, KLK2, AFF1, ORM1, IREB2, BBS9, ITGBL1, RFPL2, PCLO, ALDH1B1, TBC1D30, JCHAIN, DTNA, PDE10A, CTNND2, DPEP3, NR6A1, SGCD, BMP5, PRKAG2, HTR3B, COL4A3, UTS2, RNF17, TDRD1, NFKBIB, POU5F1B, NPTX2, RBPJL, SLC25A31, NKX3-1, PPFIA2, CFTR, SCGB2A2, ART3, ENTPD2, HOXB9, GSG1, IL2, PIK3R4, SLC25A42, PTPN21, OPCML, CCN6, KMT2A, SLC26A3, CYP1B1, ADGRB3, SULT1C2, IKZF1, SLC2A3, MS4A1, CORIN, CLIC3, SPON1, ATP10B, PITX1, H2BC11, KCNJ9, KLF12, PDGFRA, TYRO3, CEACAM8, ZNF79, EIF3F, ANK1, IGFBP7, WIPF1, NAT8, LCP1, BUB1, CDH6, ADCY8, FBLN5, ABCB8, ANKRD7, LHX6, GPD2, BICD1, COL3A1, LY9, LGSN, FRZB, SLC13A4, PKP2, IL23A, CAMK1D, COL8A1, CXCL5, RASAL2, NR5A2, PCDH9, PAGE1, PSG11

Column: 41368_2019_61_MOESM4_ESM.xlsx-basal_stem_cells-Human_Epidermis_Schlueter_et_al_Kaur_group
Caption: Genes associated with human and mouse squamous stem cells and/or basal cells
Genes (302): TM2D1, TSHZ2, PFN2, CNTN4, ACSL4, NHS, PARM1, SEMA6D, TOB1, PLPP4, SERPINI1, IGFBP5, FIBIN, TSPAN2, COL4A1, RBMS3, ZBTB1, ZBTB20, PCMTD1, SEC62, SLC25A16, TRMT9B, TGFB2, CYYR1, SLC40A1, SOCS5, DST, DKK3, VPS13C, PXDN, NPHP3, TNC, CFAP53, ADGRL3, SIPA1L3, DNAI4, ZNF22, GHR, LIFR, GPRASP1, BAGE, SDC2, FAM13B, HOXA3, SPATA17, CAV2, EDN1, ARHGAP24, ATXN1, RAPGEF5, SFMBT2, LZTFL1, TRPS1, SOBP, SPRY2, HES1, NDFIP1, COL4A5, MEIS1, SNRPN, GRIK2, PNISR, ADAMTS9, TNS1, CYSLTR1, TCEAL2, ZNF680, CD302, NOVA1, HEPH, TMEM263, CDH11, SNCA, NR2F2, FBXL2, KCTD6, TMEM237, ADAMTS1, CREB5, TXNIP, CEP68, WWP1, SOCS2, NIPBL, ZNF532, ST6GAL2, MATN2, FREM2, MARCKS, USP31, POSTN, NTF3, ETV5, KANSL1, ARMCX3, DIP2C, COL14A1, SOHLH2, SAMD4A, NAP1L3, YPEL5, ZNF471, CASP1, SOX6, SPRY1, DPY19L2, ATG5, LONRF2, DDX18, ZNF420, PDGFD, IFT81, PRLR, PLAG1, CEP126, LRRN1, HNMT, SORBS2, POLI, MBIP, NCOA2, CFAP70, MEF2A, ECRG4, MICU3, LRRC49, SAMD5, CXCL14, ZNF718, DMD, MATCAP2, PRRG3, ZKSCAN7, PRKG1, ITGA9, ENOX1, SLITRK6, SCHIP1, ZBTB44, DENND5A, SYNPO2, ANKH, PDGFC, SP4, SULF1, PCDH7, KITLG, ANKDD1A, CCDC85A, BACH2, TCF7L2, RFX3, SPRED1, SPART, LAMC2, GGTA1, ANKRD6, ZNF709, ATP2B1, APLP2, CCNG2, NFIB, PTPRK, DNER, PLA2R1, VEZF1, TTC28, PDGFA, DEPTOR, CFAP65, WIF1, TCEAL7, WWTR1, NBEAL1, LYPLAL1, AGBL2, ANP32A, FILIP1L, ERAP1, ANGPT1, LHX2, NUDT11, ZNF599, TIMP3, SMARCA1, MAP9, GRK3, CYBRD1, LEPR, AMIGO2, CRISPLD1, CAMTA1, SMURF2, SLC38A4, MIX23, ARL17A, CRIM1, SMG1, ASPN, METTL21A, KLHL24, ITM2A, LAMB4, TCF4, GNG7, CBLB, BASP1, MSI2, TMTC1, TOX3, DYNLRB2, TRIM2, KCNMA1, CFAP300, BCL2, IL17RD, APP, PCSK5, CELF2, NR3C2, SULT1E1, ZNF189, NEDD9, RETREG1, ZNF329, ACVR2A, ZNF225, VGLL3, NCKAP5, ZMAT1, IL22RA2, GNG2, IVNS1ABP, PTCH1, SGTB, KLF9, TRPC1, PALM2AKAP2, PTHLH, TIMP2, TDRP, GPLD1, GLMP, MAP2, MIB1, DMRTC1, STON1, KMT2E, MARK1, ZDHHC17, MPDZ, ZNF280B, GPR155, RASSF8, FYN, FRY, MAML2, SFRP1, WDR35, KLHDC1, ASTN2, CYP4V2, PYROXD2, ISM1, ZBTB10, RET, MED13L, HMCN1, GAS1, MLF1, SRSF11, ESR1, WDR26, PLEKHA1, DOCK8, PLCB1, ABI3BP, LTBP2, AGO4, EDNRA, ABI2, CEP85L, FST, ADAMTS5, FOXP2, SLC2A10, KANK4, FXR1, SLC6A16, ARHGAP5, TASOR, CTNNAL1, ZNF521, ANKRA2, SSPN, PTEN, SGCE, B4GALT6, DEFB1, CHL1, P4HA1, BEX2

Column: 41368_2019_61_MOESM4_ESM.xlsx-basal_stem_cells-ANDL_HPA_Feb_2019
Caption: Genes associated with human and mouse squamous stem cells and/or basal cells
Genes (302): IFITM1, BCKDHB, H1-0, ABLIM2, FLRT3, ABCB7, GBE1, DEPTOR, SOX6, PTGFRN, FAT2, MMUT, CTSA, PCYOX1, ABCC3, PDZRN3, SELENOP, AKAP9, KCTD18, TRIO, LARP7, MFN2, FXN, LAMB2, ALDH7A1, RNASET2, MSN, SLC7A1, ITGB1, NANP, REXO2, S1PR1, TGFBR3, PROM1, TMTC3, GCDH, RHOC, CYBRD1, CAV1, RGS16, GCSH, ECI2, EIF2AK3, XPC, NFIC, SLC6A15, NUS1, PML, KRT15, WDR37, HADHB, WWC1, DNAJB14, ITGA3, MST1R, RICTOR, NIF3L1, CORO2B, ABAT, BIRC2, FLOT1, PDCD10, UQCRHL, NFIB, ASS1, PKM, ATP1A1, LRRC15, AARS2, DST, TMEM44, ATP1B3, BCL2L1, SLC25A24, ERAP2, FAM117A, SRPK2, SUPV3L1, EGFR, PPT1, TPRKB, CARD10, BAG3, GCLC, EIF4A2, PFN2, FTH1, ALDH3A1, MLST8, SLC25A26, PARD3B, HSPA6, MAPKBP1, MAP2K6, SOX2, DUS2, MECP2, CD59, COQ9, AHSA1, ETFRF1, IFT57, RING1, SNCA, SLC9A1, MIX23, ATP2B1, GSS, CBR1, TGFBRAP1, HP1BP3, FBXO6, SDHB, PGLS, SLFN5, LATS2, MAN1B1, IL1R2, TAX1BP3, FOXO3, AAMP, SDHD, SLC3A2, NANOS1, DCUN1D1, LMAN1, GPSM2, ERAP1, FHDC1, GBA1, SCNN1B, PLCL1, CPNE8, DNAJC13, PEX5, SLC38A2, EEF2KMT, EPB41L2, RAPGEF5, RND3, GPSM1, UBTD1, ACADM, CYB5R1, ALDH6A1, LIMA1, RAD23B, PCCB, HOPX, DPF2, KRT19, PXN, CNTROB, BCAM, EVC, SLC2A1, MTR, NDUFA12, SLC12A4, HIBADH, MCCC1, SPOPL, TJAP1, SCARB2, DDIT3, ZFAND5, CXCL14, PDPN, SLC1A4, SCPEP1, CMTM3, CDC42EP3, CLIC3, CBR4, NDUFA3, TRDMT1, SLC9A6, TMEM237, ITPA, VCL, EXOG, STOML1, HERPUD1, RPS6KA1, SLC38A6, SDHA, IFRD1, AKT2, MCCC2, HIP1, DDB2, CRTC1, HSPA2, CDH13, FTL, TNS1, ANXA11, MCC, CBX1, ST13, PLEKHA5, UQCRH, QTRT1, WWTR1, BSG, SOD1, ITGA6, PYGB, BCL2, UQCRQ, YPEL3, TMEM130, NDUFA1, TNS3, FOXA1, SERPINH1, MCAT, MTHFS, SIRT3, LRIG1, PTPN12, KLF9, YAF2, PCDH19, IVNS1ABP, BCL7A, CLDN12, BANF1, BCAT2, HOMER3, DSG2, COL17A1, GUK1, PELI2, IFITM2, TXNDC17, BASP1, KRT24, AHCYL2, RMND1, MARCKSL1, GNG2, SLC7A5, BBS4, PRKAB1, LAMTOR4, ISYNA1, MX2, ATP1B1, CCS, MACROH2A2, FRMD4A, CAV2, CAVIN1, PKP4, EHD2, RNF146, CCNY, GMDS, CHL1, CD276, NEK1, CCNC, SLCO4A1, PARD6G, LNX2, FHL2, NGFR, HSPA1B, CRY1, PPIA, HSPA1A, ADAT2, INPPL1, OPA1, NAE1, CASK, AK4, UBE2I, ADD3, SEC13, ELF4, BMI1, FTO, LAMC2, STING1, EPB41L1, H1-10, HEYL, RBBP8, FEZ2, LAMC1, YAP1, TFAM, AASS, NDUFS2, BAD, AMPD2, NFE2L3, CAST, CCM2, SLC1A3

Column: 41368_2019_61_MOESM4_ESM.xlsx-basal_stem_cells-Mouse_Oral_mucosa_Jones_et_al_2019
Caption: Genes associated with human and mouse squamous stem cells and/or basal cells
Genes (288): FADS2, KRT24, POLK, ARID4A, ADAMTSL5, FBXO32, CCN2, PPP1R14C, IL1R2, CIB2, SCX, VSNL1, NIPSNAP1, AGPAT4, PALLD, RBM27, SLC3A2, TFAP2B, RNF150, MAGED1, ANXA6, RPS6KA5, VWA2, STK3, CFAP69, FLYWCH1, IGFBP4, ARID5B, RASD1, OCIAD2, KLF15, BIN1, GADD45G, FMO2, BBX, NRTN, BRDT, ITGA6, PLTP, ECHDC2, NRXN1, PDGFA, IFT43, COL6A2, DTX3, ANGPTL2, B3GLCT, PCDH20, PRPF40B, RBMS3, GPHA2, PALMD, PLOD2, CCDC112, MYBPC1, RERG, SIAH1, PFN2, CDCA7L, COL8A1, STEAP4, PROCR, TNFRSF19, RAB34, THSD4, DLK2, HMCN1, CRIP1, NTRK2, CFAP97, IGFBP7, CCDC88A, ITPKB, SMIM3, DZIP1, GLI1, GPNMB, CCDC68, HSPG2, DMD, EMP3, WIPF1, LASP1, RGS2, EFEMP1, NBEA, SLC1A3, GPM6B, CCDC3, CCK, HOMER3, PRSS23, SHMT1, GGT1, PIK3IP1, TMEM263, NIBAN1, BAMBI, CD302, EGFL6, SPATS2L, TRIM8, AKAP9, DHRS9, BCL2, NCEH1, TSEN15, EVA1C, PYGB, PDE4B, SLC16A11, ARMCX1, BOC, ACTA2, IFT57, WNT16, DCN, PGAM5, BMP7, WNT3A, CLSTN1, RASSF9, SLIT3, NFATC1, FAM117A, PLPPR4, GAS6, GPX8, HMGCS2, YPEL3, MTMR11, PVR, PYGL, SLC27A1, PLCB1, LDHB, TCEAL1, GRP, FMO1, KRT15, RGS11, PRELP, HPGD, CREM, CREB5, WNT7B, TGFBI, CMTM3, TOM1L2, IGFBP5, FLRT3, PXMP2, TSHZ2, PLEKHF2, TASP1, GPC3, GDPD2, FADS1, LGALS1, DST, AP1S3, ASPN, TDRD3, DKK3, DUSP6, POU3F1, ANGPTL4, AKAP12, PJA1, PATZ1, NPPC, MTUS2, MAGED2, COA8, VAMP5, EXO5, COL6A1, SAXO2, ZFP64, WNT10A, STK39, MEIS2, ZNF106, PCBD1, ACYP2, TMEM150C, FNDC4, LIX1L, TPST1, PCDH19, ARHGAP24, SNTB2, EVC2, ALDH7A1, TENM3, MARK1, ARMCX3, FZD1, RASSF6, KRT8, LEF1, DSE, SLC29A1, ZCCHC3, SPTBN1, PPP1R12B, PRRG1, BPHL, MAGEH1, ASCL2, DPYSL3, FTH1, CDH13, LGR6, DIPK1B, LFNG, TTC3, SCAPER, FCGRT, NTF3, ROBO2, CD63, IQCB1, RAPGEF5, NGFR, EFNB1, PYGO1, DECR1, GPRASP3, PTCH2, EYA1, SELENOM, FGD2, HEG1, SIRAL2, ADD3, SLCO4A1, SMPDL3A, SCARA3, TUT4, CXCL14, SMIM1, SLC39A10, COL18A1, SERPINE2, LPIN2, ADAMTS1, IGFBP6, NPTX1, ITM2C, WDR35, APOE, FSTL1, FGFR1, COQ8A, KRT19, KLHDC8B, FILIP1L, FBLN1, VGLL4, TFCP2L1, DLL1, ISYNA1, POPDC1, KCTD14, PRG4, IFT81, PAPPA, GSTT1, CASP12, ST3GAL4, DPYSL4, LRRC26, SLC7A5, SMOC2, LUZP1, NBL1, BTG2, LMCD1, GSAP, ITM2A, PTCH1, COL12A1, SARDH, PKIA, RHOC, SYNPO, PPIC

Column: 41368_2019_61_MOESM4_ESM.xlsx-basal_stem_cells-Human_Esophagus_Owen_et_al_2019
Caption: Genes associated with human and mouse squamous stem cells and/or basal cells
Genes (489): POLM, SELENOM, PDPN, ROBO2, IL11RA, NRIP1, SLC47A2, TRIM45, GBP2, RASGEF1B, ASS1, WNK3, DLL1, ABCC3, ICAM1, HTRA1, ABHD8, AR, ST6GAL1, GPNMB, BCAM, RAPGEF1, USP13, ARVCF, STK17A, AHI1, LGALS1, IRAK2, ZNF821, SYNPO2, JAML, SLC39A13, TGIF2, ZNF609, ZFP36L2, TSC22D1, CMTM4, LPCAT1, XAF1, LIME1, PARM1, TNS4, SOX6, KREMEN2, CD276, GHR, ETS2, FEZ2, WDFY3, REC8, BCL7A, TMEM37, PARP3, IL1R2, ADARB1, MYOM2, PHLDB1, SERPINI1, KLHL5, LAMB2, SLC4A11, CNTRL, GALNT14, SDK2, CYP27A1, FBXO41, SLC1A3, APP, CHST11, CHPF, PLA2R1, ABCA1, CBLB, DYRK1B, FZD3, THBS2, HLA-DMA, ZNF396, RPS6KA5, PLAT, ADAM23, CMBL, TGFBI, HOPX, PHLPP1, SNTB2, LTF, KRT14, ANKRD10, EFEMP1, TNC, CEMIP, TRIM2, SETX, WDR91, HLA-F, COL4A5, FBXL2, PHLDA1, EHD3, HLA-DPB1, CHIC1, CHST15, DKK3, UGT1A1, ATP1B1, CXCL14, MASP2, TFAP2B, RAPGEF5, KITLG, OBSL1, EID3, CHI3L2, SEMA3C, TENM4, AGPAT4, FRAT2, NTRK2, CLSTN1, ARHGEF28, DKK4, CTSF, SERPINE2, UBE2Q1, ADM, MET, FAM13B, UBE2V1, TMEM132A, PALLD, KLK5, ZCWPW1, MYO5A, GABARAPL1, C1S, CCNG2, TGFBR2, OVGP1, WFDC2, RAB26, LAMB4, VPS13B, ZFHX3, LAMP3, DDIT4, ZBTB33, FBXL12, SIMC1, XRRA1, TPM2, TSLP, PXDC1, SCMH1, AXIN2, LAMC1, TNS1, PCP4L1, SCHIP1, BGN, CH25H, CARS1, SIDT2, LGALS9, IL18, BCL2L14, THBS1, OLFM1, PTPRA, SP100, DNMT3A, CFB, ZNF429, HLA-DPA1, LAMA5, CCDC50, CXCR4, MYO1B, ARHGEF10, KIAA1958, ZFAND5, GALNT6, FAM111A, TMEM263, STMN3, RBBP8, SOCS1, CEACAM1, SERPINH1, HECTD4, IQGAP2, VCAM1, RPS4Y1, RAD52, BCL6, PTPRG, FST, ANPEP, ITGB1, RAMP1, YEATS2, FAM89B, CDHR1, ZNF813, COL4A6, SLC35B3, TNFRSF12A, FAT1, SOX12, RAI14, TRAF3IP2, TSHZ2, SPARC, HLA-DOA, BSDC1, MSI2, PCYT1A, OBSCN, ATP2B1, BASP1, TSPAN4, GRAMD1A, LPIN1, KCNMB4, DOCK10, RWDD2A, VIT, ZC3HAV1L, AHR, LAMB3, KLHL20, PLCD4, SOX4, AHCYL2, MAGI1, CDH13, ZNF285, LTBP2, ODF2L, LZTS1, CAPN6, NCALD, CMYA5, SPRY2, NELL2, GSDMB, TGFBR1, GALNT1, SCN2B, SEL1L3, TP73, SLC13A3, ANKRD18A, CLU, SLC2A5, MATCAP1, TBC1D25, ASB2, KCNE3, RICTOR, ZSCAN29, IFITM3, AGO2, LCAT, CAVIN1, KIF13A, WNT10A, TTYH3, CFAP44, IGFBP5, SH3PXD2A, SLC1A4, MIPOL1, ERAP2, ITGA3, CPE, CCDC190, SLC6A15, MICAL2, STAT1, PPP1R14C, APOBEC3G, GRK3, CACNB2, C3, ANGPT1, DLL3, TECPR2, SESN3, TNK2, VIPR1, PLOD3, LETMD1, C2, IGFBP6, TNNT1, ATXN2, MED13L, FSCN1, DLK2, GLUL, MCAM, DLX3, C1QTNF12, ARL9, ARMCX1, DST, COL18A1, CYBRD1, LARGE1, NFKBIE, CD74, RPUSD4, FZD10, IFITM2, SLC16A1, CLMN, BBS10, MST1R, COL27A1, CXCL11, NUDT11, CACNA1D, OASL, FHL2, SAA1, HLA-DRB1, CCBE1, MOXD1, ASB9, AP2B1, ELN, GLI3, CCDC146, FAM169A, SLC25A42, TENM2, MLLT3, SERPING1, FGFR2, TMEM35A, HLA-DRA, EDARADD, NF1, IFI6, CD40, ITPRID2, P2RX4, PLPP5, XPR1, USP32, SLC7A8, DBP, PTHLH, IGF1R, CCDC3, NUMBL, PGBD2, NNMT, USP28, TRIM5, HLA-DRB5, DAB2IP, ERCC6, FGF1, TRANK1, CPA6, SBSPON, ZNF277, SLC7A5, FJX1, ARFGEF3, KCNK10, FBXO39, ARRDC4, COL14A1, ZNF317, GALNT18, COL16A1, NHLRC3, HLA-DQB2, MEX3C, RAP2A, KNTC1, GPC4, CAV1, APOL1, NPPC, ARHGAP22, TLE2, DOCK8, IFNE, E2F6, MATN2, ISYNA1, TDRP, RHBDL1, GPR107, RIMS2, THSD7B, INPP5J, IGFBP3, CTNNAL1, MROH6, ZNF783, DRAM1, AGR2, MT1M, WDR6, MMP11, ZNF641, NPIPA1, TIMP1, NGFR, MAPRE2, C1R, IFITM1, CYP2S1, ANKH, NINJ1, FNDC3A, FBXO44, ARPC1B, BIRC3, SIRPA, HOXA7, CLIP4, SNCA, CYP11A1, GPR35, HIBADH, FBLN1, MARK3, JAG2, GBP3, WNT7B, TBCEL, WDR54, SLC35D1, MARCKSL1, EIF2AK2, ATP6V1B1, FCGRT, CCDC191, SLC7A2, MXRA5, CAPS2, SIPA1, ITGB4, L3MBTL1, TRIM22, TNRC18, KRT19, ARHGAP29, TAF1, FAM53A, KCTD3, ABI2, HSPG2, CYYR1, CDH3, IL10RA, TGIF1, FHOD3, CERCAM, HEG1, DUOX2, CMTM3, LFNG, TARS2, COL17A1, MAP2, SCPEP1, FBXO2, EXOC4, IGFBP4, ZNF503, COL6A1, HMCN1, CBX6, ARHGAP24, BST2, GRB10, KIAA0040, ADAMTSL5, IRAK3, PCDH7, PTPRZ1, IGFBP7
